Source: Rummagene, which extracts columns of genes from supplementary tables. Genes are given as human symbols even where the study used another organism, and not in the table's order.

Genes (769): RNF111, MAPK1, SDHAF2, CSF1R, ROR1, PIK3CB, JAK3, MAPK12, ADAM17, PLK3, PRP4K, RPL5, SRPK1, PPP2CB, AKT2, KAT2A, CDK7, MUTYH, MAP3K14, LYN, TFAP4, AKT3, RASSF1, CAV1, SYK, MDFI, FGF5, PAX3, FGF10, AURKA, CSNK2A1, RIPK2, PPP1CB, MCL1, SMAD7, IKBKB, MYOD1, CTF1, FBXO32, MCM10, WWTR1, ANAPC2, PDGFRB, FZD3, SKIL, PAK2, HES1, GADD45A, PLK4, CCNE1, EPN1, CDK9, GRB2, ARHGEF25, MAPK13, BAK1, SLK, ASH2L, HDAC4, KSR1, NME1, WNT16, PTPRZ1, CDKN1B, ARRB2, BCAR1, WNT4, PMCH, PAK4, PTPN14, AURKB, NCOA4, RPL10, FGFR2, GNA13, FBXW11, PIN1, MAST3, NRG1, KAT6A, MMP2, COL1A1, SUFU, CLSPN, NKD1, RB1, SDC4, TLE5, CRTC2, HDAC2, CDC14A, ABL2, PPM1B, MSH2, MAPK8, IRAK4, CNTN6, PPP1R15A, ROCK1, NUMB, NEK9, PLAU, STAT1, CAMK2G, APC, DAPK3, MAPK3, STUB1, THRAP3, SH3RF1, CDK2, SMAD9, PTPN2, GSK3B, CDO1, TNK2, GATA3, DUSP7, GDNF, ZFYVE9, CD55, SKP2, MAVS, AP2M1, BMX, FZD7, PIK3R1, ALK, SMURF2, GLI3, BMPR2, LCK, PTPN22, WNT8B, EFNA1, PLRG1, CXCL12, SMARCA2, GRB10, CDK5, VRK2, DACT1, TRIB3, IL2RB, DUSP26, PBX1, PGR, WNT5A, MAX, CSNK1D, LTK, STK4, CBX4, ERBB3, VAV1, CDK11A, PRKCI, MSH6, IKBKE, WNT3A, XBP1, KEAP1, NCOA2, GH1, FBXO11, PCM1, SIRT2, GDF6, TRIM24, TLE2, RPS6KA1, ERBB2, BMP10, SOCS3, SKI, PAK1, CASP3, ARHGEF12, POU4F2, PDGFB, RTN4, DYRK1A, SLX4, EID2, CDK11B, MELK, CASP6, PRKAA2, CCL1, TLE1, TRADD, PTPRF, BORA, CSF1, MEF2C, GPC4, STK17A, HMGB1, TAF1, PLK1, F2, UBE2A, WNK1, CSK, KPNB1, JDP2, CCND1, HBEGF, HIPK2, H2AX, SGK3, SH3GLB1, RAC1, UVRAG, HSPA2, FAS, STK3, PTEN, MLF1, GAB1, PRKD2, SMAD1, FNTB, DYRK1B, AAK1, SKP1, TEK, APOB, LIMK1, AKT1, IHH, PTCH1, TNIK, RPA2, ID1, HDAC7, FER, PTPN13, MYC, FBXW7, DYRK2, NUAK1, PPP2CA, CDC25B, MAP3K2, GRB7, EFNB1, PDK1, TTL, ATG16L1, PRL, MYLK, MAML1, CDC7, INSR, IL2RG, GNA12, NCOR2, KAT2B, DTX1, BCL2, BCL2L11, C1D, SPEN, PELI1, PRKG1, PICALM, NEDD4L, CAMK1, ATF6, TESK2, SP4, THBS2, SRC, BAD, PLCB1, NTRK3, TAOK2, RAD9A, BRCA1, CDC25A, HOOK3, ANGPTL1, BRCA2, RPL11, ERBB4, BBC3, PRKACG, CTDNEP1, TFG, GNG12, DAAM1, MEF2A, MRE11, PPM1D, KIF7, PTH, SMAD5, CTNNB1, EP300, ARRB1, E2F1, ANGPT2, MDC1, CBLB, RELA, CCL25, MAP3K8, MDK, NUAK2, LAMA2, EFNA2, UCHL5, CEP43, POU5F1, STAT2, PTPA, SOCS1, MTOR, CDKN2C, PIK3CA, ACVR1B, PIAS3, IGF1R, MAP3K5, INCENP, HRAS, EREG, SMO, NR2F2, HDAC5, PTPRB, CTBP1, WNT7B, PPM1F, NONO, PELI3, NEK1, SOS1, TRPM7, TRIM28, FOXA1, LIMK2, TGM2, CILK1, CDC14B, NLK, EFNA5, HDAC3, PSTPIP1, RXRA, SPRY1, MTCP1, FGF17, PKN1, DNM2, TICAM1, GAS6, SNIP1, SIRT3, TRIM33, AVP, MAPK6, STIL, CSNK1A1, SPI1, PTPRC, CHEK1, PTP4A2, FRS2, FOXH1, FGFR1, TTF2, ARAF, HSP90AA1, BECN1, FGF3, NTN1, TSC2, FANCM, BIRC6, OSM, RSPO2, CAMK2A, COPS5, CD19, PIK3AP1, ERRFI1, MET, SGK1, PLCG1, MAST2, PIAS4, ILK, AXIN2, STK11, NR0B2, PIM1, BCL2L1, CUL3, NPPA, EIF3I, RPS6KB2, NRG4, TAOK3, POPDC1, CAMK2B, CSNK1G2, BCL10, FGFR4, GRK5, RIN1, MAPK9, RAC2, ERCC2, KMT2D, ZIC1, ATR, LATS2, MRTFB, BCL2L2, ITCH, SMARCD3, CDKN1A, GDF11, RYK, PHB2, TGIF1, PLK2, IL3RA, PTPRD, FGF2, SMG1, PPM1L, DHH, SRPK2, MAPK14, TYK2, TP53RK, MECOM, GNAI1, DTX4, PTPN9, PTH1R, SHH, WEE1, EGF, CUL1, PRKCD, PIAS1, KNL1, ABL1, WNT7A, ZFP91, NUDT3, SIRT1, FRAT1, TNF, ABRAXAS1, RASSF6, ANGPT1, SMAD6, SIK1, CDK1, MAPK7, FIZ1, YWHAB, MTMR4, FYN, KHSRP, TBK1, GNAQ, THEM4, PSMA5, SMARCAD1, FGF4, WSB1, MARK2, EPHA2, ID2, MAP2K6, IFNB1, CHEK2, CNTF, RARG, EPHA3, USP28, ZIC3, CTNND1, BRAF, USP9X, TESK1, IRS1, RAP1GDS1, PKM, IRAK1, LIF, CSRP3, EPS15, PRKCH, RSPO3, NEK2, TCF3, NUP214, RRAGC, FUS, KISS1, BRCC3, INS, RET, FKBP8, MAP3K7, MAP4K5, TRAF2, VRK1, PPM1A, CDKN2AIP, PKMYT1, EDN1, GMPS, SNX9, NRG2, FADD, GNB1, CDKN2A, FGF6, SH2B2, XIAP, TOPORS, SF1, SHC1, IKBKG, CAMK4, BTRC, SLIT1, LDB1, LRIG1, PHLPP2, SERPINA1, MAPKAPK5, GTF2B, CDK8, TGFBR1, GOPC, CFLAR, TAOK1, AMER1, RAD50, FGR, DAXX, RPS6KA5, LIFR, KDM5B, PELI2, RNF11, SMARCA4, RARB, IRF1, PSMA7, RHOA, SAV1, PRKDC, LAMTOR3, CHUK, CBL, CDC5L, PRKCA, PALB2, FGF18, TIAM1, SMAD3, PML, MTSS1, PPP3CA, SHC3, ATM, POU4F1, CD70, KRAS, NOTCH1, CRIPTO, TUBB, UIMC1, CDK12, PRKAB1, RAD18, DVL1, BIRC5, POU2F1, BRD4, ANGPT4, CDC42BPA, PPP2R1A, CDK20, EDNRA, NBN, PRKAA1, CDK3, FLT3LG, RHEB, PRKCE, TP53BP2, SMARCC1, ZAP70, ESR1, TCL1B, SMURF1, PTPN12, PRKACA, BID, NRTN, FZD4, TOPBP1, IGF2, BMP7, CASP9, PCSK7, JAK1, NOG, YAP1, PTPRJ, SP1, NCOA1, EIF2AK2, NTN4, HDAC1, PDPK1, NRAS, PBK, RBBP8, DFFA, GPC3, MAPKAPK2, SHPRH, CREBBP, EEF2K, MAPK10, PI4K2A, WWP1, SRSF3, HDAC6, PRKCZ, CDK4, VAV2, TNKS, SFRP1, PRKG2, CSNK1E, NTRK1, TCL1A, TNKS2, PPP5C, ITGB4, RRAGD, NR2E3, MAP2K1, IL21R, MDM4, PTK2, CSNK1A1L, AREG, IL3, XPO1, DDR2, UBE2I, TP53, ARHGEF1, SLIT2, BUB1, SIRT7, RAD1, TTK, RPS6KA3, FGF1, EDA, SRSF7, TGFA, RPS6KB1, MYD88, TSC1, CAMK2D, SFPQ, KTN1, CDC25C, RXRB, EGFR, RAG1, MDM2, WNT11, BCL3, PIK3CG, CD28, DAB2, MEF2D, OXSR1, CASP7, NCK1, RIPK1, NCBP1, AXIN1, PHLPP1, SFN, SERPINC1, JUN, FIP1L1, PTPN6, CDC42, KAT6B, IL9, AMBRA1, USP7, VEGFA, MAP3K11, PTPN11, GPER1, NOS1, KAT5, CASP8, PTCRA, PTPN1, PRKD1, PIK3C3, LAMB3, DIABLO, MST1, GPI, EFNA3, DAPK1, PITX3, LRRK2, PYCARD, LRRFIP2, MAST1, BFAR, BARD1, MAP3K1, BAP1, PTPRH, NUMA1, DDX5, PTK2B, NRG3, EPGN, THRA, BTK, HSPG2, CDK6, RAF1, PPP2R5B, WDR83, BTC, GSK3A, PTN, SMAD2, PSMA6, RAG2, DVL3, ATXN7, MSX2, BMPR1A, BNIP3, PTK6, MAPK11, RANBP3, APPL1, RCOR1, PPP1CA, JAK2, PROS1
Column: 41598_2017_10491_MOESM3_ESM.xls-Sheet1-Breast_cacner_protein-protein_Interaction_network
Caption: essential proteins we analyzed three cancer networks: breast, pancreatic and ovarian cancers, see Table **S2**  Table S2

Genes (966): NEFH, RPS3, POU5F1, BAX, GRAP, CDC16, FLI1, PEA15, PLAGL2, MGA, IDH2, HNRNPK, MET, CDC25C, PPP1CA, HDAC7, RARA, UPF1, MAP1B, RRM2B, ARID4A, FANCA, SIRT2, PTTG1, DBF4, ROBO1, PRKDC, AURKB, NCOA3, MAFA, GATA1, SREBF1, DOCK7, LCK, DPYSL2, PGAM1, PIK3R2, KIZ, FGFR1, PTK2, CCNB1, DFFB, IL3RA, MEF2D, PTCH2, RAC1, STK36, ATF1, NPAT, SGK1, GPSM2, EPHA6, PLEKHG6, STAT5A, LYN, DEPTOR, PDGFRA, NUDC, USP16, PPP2R5C, EIF4EBP2, ERBB4, LGR5, KHSRP, MAP2K3, DTX1, MAFB, GFAP, SRSF1, PAK1, SIX6, CLSPN, SHC2, ATF4, DFFA, CRX, CAMKK2, CARD11, SP1, TEC, ATF6, MYH9, NR3C1, CAT, LHX2, HOXD3, DLG1, HOXD9, HSF1, TFCP2, BECN1, GPHN, BAD, GTSE1, AKT3, ATRIP, NFKBIA, SMC1A, RPL13A, CALM3, NME1, TCF3, RAP1GAP, MAX, H3-3B, KIF2C, TOP1, MXD1, CDK3, MSR1, ELF3, HK1, KRT8, PRKCQ, MAPK3, KMT5A, KPNA2, NUMA1, PARN, WEE1, CDK11B, PI4KB, STK4, ACTR2, CDKN2B, BUB1B, PTEN, LRP5, STIM1, MAP2K6, CLOCK, EIF2B2, XRCC1, AMFR, RHOA, KMT2A, MARCO, BMX, CSNK1E, BCL2L12, RARG, PA2G4, TLK1, CDCA7, MCL1, TP53, PELI3, NSFL1C, ENOX2, NCOR1, RCHY1, WWC1, MYOD1, MAPK9, CAV1, BMPR1A, FOXK2, NCOA1, PKIA, IFNAR2, CDK6, TOPBP1, IL2RG, E2F3, RPS6KB1, ISCU, UBTF, VHL, CUX1, VEGFA, NBN, BRSK2, GNAS, MN1, HNRNPM, SLC2A1, FANCD2, YAP1, SLC12A2, RUNX2, EPHA5, PRDX1, CLK2, YES1, ROCK1, MAP3K5, STK11, EPB41, ALYREF, CHMP4C, PTCH1, CRTC2, TEK, TOPORS, BUB1, CDC27, AR, CETN1, TGFB1, GNAQ, KCNJ1, MTA1, CBX4, HSPA9, FLT1, NEK6, PINX1, RPTOR, CDKN1C, MYLK, NFKB2, LRP1, ATR, CDK8, VRK1, PITPNM1, WNK1, NCK2, CDK7, RUNX1, COPS6, SNCA, FOXO1, SMAD5, RB1, KSR1, DNMT1, BMPR2, CDKN2A, BMPR1B, MAP2K5, NINL, PLCG1, MDC1, SHH, RBM38, CHEK1, NDE1, DBNL, EGLN2, RPS6KB2, PSEN1, PLAG1, PLAUR, MAP4K1, PPARG, FHL2, MCM3, GTF2I, GATA3, ESR2, PGM1, CDKN2D, TRAF6, MDM4, RASGRF1, SNCAIP, EPHA3, DES, RAF1, NOTCH3, USP6, RIPK1, RHOB, CENPU, CETN3, TERF1, RGS16, PLCB1, CD33, RXRB, SMAD2, SFPQ, SGK2, FUS, OXSR1, CYLD, NEK2, MYL9, PPP1CC, MAML1, MED28, ERF, NRAS, MNT, SMAD1, DDX5, PNKP, EPHA4, STK3, CSNK2B, XBP1, BANF1, SMURF2, PTPN1, TAL1, BLM, SNAI1, PIK3C2A, NFKB1, RARB, TOP2A, PDGFRB, CTBP1, RYK, CDC6, RAD9A, PARP1, SAMHD1, KARS1, KAT7, SGK3, CROCC, EIF4EBP3, SH2B3, GAS2, ROR1, SKP1, PRKCA, KRT18, RELA, ESCO1, IRF3, UBA1, PCNA, NOS2, ABL2, AKT1, H1-5, FANCE, TAOK1, MYBL2, PKN2, WNT4, METTL1, KNL1, RND1, BRCA1, FOXO6, OSBP, ZAP70, BID, NOS3, PPP1R15A, MARK1, PTK6, CREB1, CRK, PIP5K1A, ERBB3, DAB2, KLF5, ITGA6, PKN1, MAP2K4, PRKAR1A, GFRA1, PDCD4, UNC5A, MAPT, ANXA1, CCND3, ROR2, MYO1C, POLH, SEC16A, KIT, MAF1, NFKBIB, EZH2, PRLR, VIM, MUC1, IRS2, FZD7, EPHB4, DCLRE1C, KIF3A, KAT5, REL, FBXO5, CKAP2, CCND2, EIF2B4, CTNNB1, FADD, ERBB2, NR4A1, SGO1, MARK4, PLK1, MAD1L1, SQSTM1, IL9R, JAK3, RECQL4, LATS2, HRH1, LIMK2, PFKFB3, PIN1, MARCKS, ZFYVE9, PHB2, IKBKG, RNF20, LINGO1, EDNRA, PELP1, ARHGAP5, TDP1, EPHA2, DPP4, MBD3, APLP2, FBXW7, JUN, CCNA2, LIG3, BORA, CASP6, CLTC, NUP98, DUSP1, CFL1, PLD1, SDHB, CD27, YWHAB, RBBP8, CRTC1, POLR2A, PRKCZ, OPTN, DPYSL3, THOC5, NFIB, PRL, BTK, MAP3K14, EEF2K, DIAPH2, MYL6B, CIC, CASP7, KHDRBS1, WWP1, STAT4, TCF7, ULK1, FZD2, DSN1, ULK2, SRSF2, CDK1, CYCS, BRSK1, PLK4, STAT1, ABL1, HGS, MYC, FOXO4, BRAF, VAV2, TCF7L2, PSIP1, ID2, TTK, NFE2L1, HIPK2, RORA, NSUN2, DVL3, DVL2, CAV2, CCNT1, EEF2, PTK2B, CCR9, MAP2K7, NDC80, HNRNPD, CASP3, DVL1, LGALS3, CASP9, CDX2, DIABLO, MCM4, LIG1, EPHA7, KIF11, ATF2, PIK3C3, RAC2, STARD10, FOXF2, KIF22, EDAR, AGAP2, GHR, STAP2, SYN3, MAPRE1, NR1D1, HOXB3, CSF3R, MED12, VCP, SMARCA4, AMPH, RPS6, MCM2, IRF8, AP1M1, ITK, YBX1, RET, SPTAN1, ZYX, NPM1, TP53BP1, CSF2RA, PLCG2, TNK2, SHC3, NOTCH1, RRM2, HNRNPU, HSPB1, CFL2, PAPOLA, RRN3, EZR, PDPK1, PTPN6, KIF5B, PPARGC1A, SNX9, CHEK2, HDAC5, ERCC3, CD19, CDC23, H2BC3, GRB7, CD44, DOK6, MDM2, CCR8, AVPR2, ADAM15, ATXN10, CEP250, XPC, CIITA, PHLPP1, MRAS, TK1, CTNND1, NFAT5, PAK2, MOB1A, SPEN, PCNT, HOXD10, MEF2C, PRKCB, MNX1, SKI, PML, CILK1, S1PR1, WRN, HRAS, GLI3, CEBPA, DAXX, TIE1, RPS6KA1, ILF3, MAPK1, LIN9, NR5A1, PELI1, KISS1R, GNA13, UBE2R2, STAT6, ATG13, HDAC6, PDCL, NUAK1, MXI1, ACKR3, BCAR1, FOXG1, PPP1R2, MRE11, SPAG5, FBXO31, SOS1, GSN, CDC25A, LRP6, JAK2, PHF20, DOK4, ESR1, MAPK6, FZD1, CSNK2A1, YY1, MAP3K11, EPS15, EDNRB, INCENP, SYNCRIP, SH3RF1, FBXO4, CSF1R, PIK3CD, AXL, MAPRE3, AKT1S1, DDX3X, CDC25B, PIK3CB, SYK, EIF2B5, MST1R, ADRB2, SMARCC1, LIFR, HMGA2, NACA, DOK5, HDAC9, GRB10, IFNAR1, HNRNPC, LATS1, H3C12, TPT1, CEP55, MAP2K1, SMAD3, PGR, KRAS, MARK3, SIK3, H2AX, RPA2, FANCG, GSTP1, EIF4B, SRPK2, STAT5B, PRKCG, IRF5, IKBKB, SUPT5H, H2AC17, ACVR2A, AKT2, PSMA7, VDAC1, ID3, NUAK2, CRTC3, MEF2A, NIN, LAT, TP63, RAD17, FKBP8, FRS2, SMAD4, WNT1, FZD3, HMGA1, HNF1A, EXO1, TP73, GYS1, WNT3A, HDAC4, NFIX, TP53RK, SOS2, RAD51, GAB1, RANGAP1, SIRT1, LIMK1, DNM2, PIKFYVE, PPM1A, MAP2K2, PER2, TSC2, SHC1, MAPK8, EP300, ORC2, STAM, RBPJ, SRF, ZFP36L1, PRKAA2, ERCC6L, NUP50, HSF2, GOLGA2, ZC3HC1, CCND1, SIVA1, EGFR, PRKCE, CEBPB, HDAC2, FAF1, PARD3, NOTCH2, REST, NUSAP1, WWOX, INPP5D, AURKA, GAB2, PLD2, PIK3CA, MCM6, TSC1, CPAP, COIL, CASP8AP2, SP7, HIF1A, BRCA2, CCNC, MYH1, RPS6KA3, CDKN1A, SRC, ETV5, PIK3R1, COPS3, LEF1, RHEB, TRIOBP, CD247, SMARCD3, MAP3K12, AIRE, FOXM1, UNC5C, RXRA, EPHA8, WWTR1, PTH1R, DLX5, CLIP1, CETN2, RAN, GSK3B, PLEC, MPLKIP, APC, LBR, NFATC4, STAT3, ACVRL1, FOXO3, STK39, DCX, EIF4EBP1, THRA, ACTN4, ARHGEF2, CUL1, BCL2L11, EIF2B3, ACTN1, TWIST1, BCL2, NCF1, AXIN2, HIRA, ANAPC1, EDA2R, RNF40, ZEB2, SF3B1, AXIN1, MOB1B, CDK4, ZNF148, PFN1, MAF, MAPK14, CCDC6, BMAL1, SNCB, ANKRD2, CASP8, TNFAIP3, IRAK1, CBL, FZD8, TNS3, BAIAP2, CDKN1B, UBE2A, EIF2B1, TRAF4, SIK2, ERCC4, BCL2L1, ITCH, DOK1, DDR1, PPP1R14A, TRIM28, STRAP, SAV1, ITGB3BP, MCHR1, IKBKE, TBC1D4, UHRF1, HDAC1, NOTCH4, TUBA1B, KCNK9, PTHLH, SH2B1, VAMP3, CBX1, XPA, CRMP1, LDHA, CDC7, PFKFB2, CD47, HOXB1, TIAM1, FEN1, FRAT1, JAK1, H4C16, HNRNPA1, CDK2, BAK1, HOXC6, SEC16B, FZD10, PTPRS, PAK6, DDIT3, NFE2L2, PRKAA1, E2F1, ALK, LDLR, LMNA, PER1, SMAD7, NFATC2, TGFBR1, TTC3, CAMK2A, MCHR2, ATM, ACACA, ECT2, PTPN22, MAP9, NXF1, ZBTB16, MTOR, ESPL1, NPR1, NEB, FGFR4, MAP3K4, MARK2, RBL2, IRS1, GBF1, PRPF3, BIRC5, FLII, CDC5L, IRS4, HOXD11, GRK2, IREB2, SIGLEC10, ORC1, PDK1, CD34, GPX1, MELK, TNIP2, PIK3C2B, MXD4, DAG1, FOXP3, EIF3F, RPS19, GLI2, SLC12A6, XIAP, IL6ST, CHUK, ELK1, ITGA7, GATA2, GNA11, MCM7, SMARCE1, PDE3B, HTRA2, MAP4, RIPK2, GSK3A, PDHA1, ZNF622, CCNE1, CALD1, TERT, PIK3CG, HDAC3, GPC1, INSR, DCTN1, SMO, RACGAP1, SIAH1, FGFR2, MXD3, PTPRC, GRB2, EPHA1, GLI1, CD5, RASSF1, FLT3, TGFBR2, KDR, NEK11, MAPK8IP1, MAP3K10, ARHGAP32, ACIN1, CD28, CTTN, MAP3K20, SIK1, PAX9, TUBA1C, GJB2, TBK1, COP1
Column: 41598_2017_10491_MOESM3_ESM.xls-Sheet1-Unnamed_1
Caption: essential proteins we analyzed three cancer networks: breast, pancreatic and ovarian cancers, see Table **S2**  Table S2

Genes (550): LTK, PTPN11, GMPS, MAPK10, SNX9, TRAF3, MEF2D, PIK3CB, ERBB3, COL18A1, BMP10, PRKDC, AKT1, AIMP1, USP6, MAP3K5, RPS6KB1, RB1, TAB2, PTPN1, MAP4K4, RAPGEF5, SHC3, PIK3R1, CDC5L, RNF111, DNM2, CAMKK1, RXRA, CDKN2C, TIAM1, KNL1, TGFB3, GNAI2, GRK5, PAWR, SRSF7, CSNK1G2, TYK2, SIRT7, RAD1, C1D, DVL3, CDK5, MAP2K7, ILK, ANGPT1, BCL2L1, SMAD6, PTPRD, UBR2, BRCA1, PRKCG, IKBKB, PICK1, HIPK2, SRSF3, NEDD4L, RPS6KB2, VRK1, DUSP10, NCBP1, INCENP, SNW1, TNKS, TGFB2, CDK6, NOG, TXK, CDK11B, TRIM28, RAC1, PIAS1, KPNA3, SMAD9, ACVR1B, PTPRF, RPS6KA1, DHH, NOS1, ROR2, STK4, SGK1, AKT2, PTPN12, PRKCB, SKI, PRMT1, PYCARD, MEN1, KAT2A, PTPN2, VEGFC, PKM, FLNA, DACT2, CDC7, CHUK, PCSK7, CSNK2A1, GNAO1, INS, GRN, PPP2R5A, TAB1, FN1, IER3, NONO, STK17A, BRSK2, PRKCD, CBL, AMER1, RANBP3, STK11, CDON, CDC25A, AKT3, EFNA1, RYBP, WNT5A, GATA2, PLK1, CIITA, MAP2K2, IRS1, CDK1, EFNA5, SMARCAD1, TTK, KAT2B, FKBP8, NTRK1, MTSS1, PIM2, FNTB, THBS2, SRC, MYLK, EFNB1, BAIAP2, PEBP1, TGFB1, PIAS3, PTPN9, CSNK1D, NCK1, MAPK14, VAV2, TNIK, UIMC1, RIN1, HDAC6, PSMA7, SMAD3, CTNNB1, PSMA5, FBXW11, WWTR1, DDX5, TFG, NCOA4, SHH, CAMK2D, DYRK1A, NCOA2, NUMA1, SIAH1, TP53BP2, TOPORS, RAD9A, SMURF1, FYN, GZMA, NCOR2, TFAP4, TAOK2, MYD88, TRADD, PDGFRB, SKP2, TAOK3, WDR83, SMAD7, VHL, TAOK1, GOPC, BAD, FKBP1A, SMARCC1, THRAP3, PASK, PRKG1, RND1, MELK, AURKB, TNFRSF13C, BTK, CDK11A, ATM, ATG16L1, CCL25, TRAF1, IGF1R, FNTA, PIM1, ABL1, SERPINC1, DYRK2, PAK3, SKP1, GSK3A, RXRB, CRKL, FGF5, PRKCE, CDK9, SOS2, RABGEF1, FANCM, ALK, BMPR2, MUTYH, COL1A1, CAMK2G, LCK, PPP1CC, PKN1, RPS6KA2, CNKSR2, SMURF2, RSPO2, PTK2B, TJP2, EFNA4, AURKA, AXIN2, POFUT1, ITCH, CDKN2A, CDC42, ULK1, WWP1, FGR, BARD1, FGFR4, DLK2, E2F1, GRB10, BNIP3, CDK20, NFKB2, RPL11, TLE2, STK39, ABI1, KPNA6, CHEK1, USP9X, CSF1, PRKACG, MAPK13, MAST2, PPM1A, TUBB, PPP2CA, MAML1, SAV1, WNT3A, TGFBR2, RRAGC, RASGEF1C, PRKAG1, GNAT1, CASP6, EID2, MEF2C, PIK3AP1, IRF1, GRB2, LRIG1, EGF, XPO1, PDPK1, PALB2, CCND1, PLK3, RRAGD, MDM2, TRAF6, BRCA2, PRKCA, H2AX, NR2E3, EGFR, TNFRSF1B, HDAC1, GDF6, UBE2I, RABEP1, DTX1, TAB3, CHEK2, CAMK4, BUB1, HRAS, PTPRZ1, EIF2AK2, JAK2, CDK8, PLRG1, SP2, GPER1, SRGAP3, PTPRB, IL1R1, HOOK3, ZFYVE9, SFN, TIRAP, GSK3B, NRG1, PAX3, PPP1R15A, MAP4K5, TRAF2, EFNA3, AREG, TP53, RIPK2, ERBB2, MAPK11, ARHGEF25, DUSP1, UBR1, RASGEF1B, EPHA3, ARRB2, DUSP7, SNIP1, CNKSR1, GPC4, SH3RF1, NDRG1, PAK4, MAPK3, PLK2, NUP214, DAXX, SFPQ, SMG1, RPS6KA3, FGF10, CSNK1A1, DUSP26, CCNC, SH2B2, JUN, PAK1, MAPK1, MAPKAPK2, PTPRJ, MAPKAPK5, RET, SEMA3A, KAT5, FRAT1, CAMK2A, RPL5, PML, CDK7, PPP2R2A, NLK, HSP90AA1, COL2A1, SIRT2, ANGPTL1, TOPBP1, IHH, INSR, MEF2A, BCAR1, PRKAA1, NEK9, NFX1, FGFR1, TRIM24, RSPO3, JAK1, SMAD1, FGF2, PTPRH, WSB1, BCL3, PHLPP1, RAD50, NTS, STK3, PTK2, ANGPT2, SEMA3F, EPHA2, PSTPIP1, TTL, CDKN2AIP, CAMK2B, XBP1, INVS, MAPK8IP1, POU2F1, GNAS, TSC2, TP53RK, CDK4, PIK3CG, PRKACA, PTPN13, MAPK8IP3, EIF2AK3, WNK1, FGF1, PIAS4, CDKN1A, KRAS, FBXO11, PRKD1, RASGEF1A, PPP3CA, PRKCH, NRAS, PDGFB, BTRC, TNFSF4, RAF1, SMAD5, ATR, IL15, TNF, ROCK1, RTN4, CDK2, IRAK1, STK24, CTDNEP1, DUSP4, ARRB1, FGF4, TEK, HNF1B, SMAD2, ADAM17, IGF1, ITGB4, TLR4, MAP3K1, TSC1, FGF6, BMP4, MTMR4, STMN1, CLK1, SEMA3C, KPNB1, NRP2, HSPG2, NUAK1, KSR1, ICAM1, HDAC2, PRKAA2, MAPK8IP2, BMPR1A, MAPK8, MYC, PPP6C, PRKACB, PLCB1, ABRAXAS1, EP300, BMX, CASP3, IGF2, SKIL, CTNND1, RHEB, TGFBR1, COPS5, FOXO3, MAP3K7, MDC1, GNAI3, PICALM, RPS6KA4, SFRP1, KHSRP, CSNK1E, PAK2, EEF2K, PRKAB1, PRKCZ, LYN, MAP2K1, PTPN6, PKNOX1, CILK1, FIP1L1, UCHL5, SIRT1, RFX1, ERBB4, MST1, EIF3I, HMGB1, PRKCI, MECOM, KAT6A, MAPK9, TAF1, NTRK2, SOS1, AXIN1, MET, SPP1, PTN, DAPK3, FOXH1, RPS6KA5, TRIM33, NUMB, DAPK1, THBS1, DVL1, CAMKK2, PRSS21, PPM1D, USP7, PRDM16, HDAC3, ANGPT4, EFNA2, MTOR, RASSF6, PSMA6, PRKG2, PPP5C, RASSF1, CLK4, DUSP19, PTPN22, MAP2K4
Column: 41598_2017_10491_MOESM3_ESM.xls-Sheet2-Pancreatic_cacner_protein-protein_interaction_networks
Caption: essential proteins we analyzed three cancer networks: breast, pancreatic and ovarian cancers, see Table **S2**  Table S2

Genes (650): MAP3K1, NCOA3, CEACAM1, MDC1, TCF3, EGFR, PML, TXK, ERBB4, RAN, LIPE, AIMP1, SKIL, PKMYT1, MAPK3, MYO1C, TCF7L2, STK38L, MAFA, DES, HRH1, NRP2, NOTCH2, SP1, ADCY1, IER3, PTEN, ATF1, BMPR1A, UHRF1, SHC3, YY1, SFN, PRKAB1, HNRNPA1, NR3C1, LEF1, YAP1, LDHA, LGR5, MAP2K2, CTTN, PPP1R12A, SEC16B, VIM, CSF2RA, EIF4ENIF1, CCR9, HNRNPM, SAV1, CARD11, MAP3K14, PLCG2, UGT2B7, FOXO1, APP, F3, RUNX2, TWIST1, AIRE, TBC1D1, MAP3K5, CCNE1, EPHA5, HIPK2, HOXD11, STAT4, RAC1, TP53, VAV1, LAT, TTL, FLNA, MAP4K1, TNS3, SMAD1, BCL2L11, TRAF6, LASP1, TUBB4B, CDK6, BCL2L1, RPS6KB2, STK39, BRAF, PPM1J, DUSP1, NEK2, SHC1, BCL2L12, NRP1, CRMP1, CRY1, CDC25B, UBA1, CDK1, STK24, DDB2, ATM, POLH, IRS4, LINGO1, CAMKK2, RUNX1, LRP6, CEBPA, HDAC4, NEB, TUBA1C, HDAC9, IRAK4, RFX5, PPARGC1A, ELK1, NINL, CCND2, CLTC, SMARCE1, CD247, PRKCZ, NEK6, TUBA8, CAT, HNF4A, BIRC5, NEFH, CUL1, STX1A, MYC, DIAPH2, NACA, CEBPB, TRAF1, HDAC2, CBX3, STAT6, PPP2R5C, GNA11, AXIN2, SPTBN1, FANCD2, PTK2, EPHB4, PARD6A, EEF1A1, PABPC1, NOTCH3, GSK3B, IRF1, TNFRSF4, TRAF3, PFKFB2, NOTCH1, PIK3R3, BECN1, MAPK8, HSPA9, FGFR4, ADD1, MAFB, MAML1, GSK3A, DOCK7, BHLHE41, RASSF1, ROR2, CIITA, CCNT1, ROBO1, WWOX, AURKB, RBBP8, BAD, USP6, SLC12A6, CSNK1E, PER1, CTBP1, SMURF2, ZYX, SEC16A, CILK1, HOXC6, PPP1CC, NDRG1, INSR, MYOD1, BRCA2, NUMB, EIF2S1, PTPRS, ADAM17, NUMA1, ASIC1, MLXIPL, TGFBR1, MARK3, TUBA1B, DNM1L, KAT2B, NOTCH4, WNT1, NFKB2, ERF, PRKN, XBP1, TUBB4A, ACACA, EP300, IL2RG, MAPK8IP3, RBPJ, NFKBIB, RYK, YWHAZ, MOB1B, DAPK1, PPARG, IRF8, FZD1, ADRB1, ATF2, HOXD10, ACTN1, EIF2B1, BMPR2, RPTOR, BUB1, PRDX1, SGK3, IL15RA, GRB2, RACGAP1, DPYSL2, EEF2K, CTNND1, EIF2AK3, MAP4, IGF2R, PLD1, JUND, FLT1, APC, HOXB1, CARD9, BRCA1, SET, SUPT5H, PDCD4, KNL1, RCHY1, IL16, VCP, EIF3F, FZD5, LRP1, IRS2, MSR1, EPHA3, BAK1, PAK1, IRF3, ETS2, APLP2, GYS1, H3-3B, EIF2B2, DNM2, CDKN1B, DVL2, WRN, PRKD1, VEGFC, RAB5A, TUBB6, NDC80, ARF6, MAPT, PSEN1, KIF2C, FLI1, NR4A1, KCNJ1, IRAK1, BCL2L2, PPP1R15A, MAP2K1, TOP1, ARHGEF2, ESR1, MST1R, WT1, YTHDC1, PBX1, LATS1, FBXO4, RELB, GHR, HNRNPL, HOXD3, SYNCRIP, SMAD2, POU2F1, HDAC7, TOPBP1, TRAF2, KLF5, IRF5, PKN1, LMNA, BCAR1, RPS6, PDGFRB, PRKAA1, FOS, MN1, CBL, EIF2S2, GJB2, EEF2, ITGA2, MAZ, CDKN1A, MAP2K6, ITGB5, CRKL, PLCG1, DPYSL3, TRPV6, PKN2, RHEB, NGF, PRKCB, ATXN10, MAP2K3, SIRT1, DYNLRB1, SMAD5, PLEKHG6, CRTC2, MAP3K7, E2F1, MEF2D, EZH2, NDRG2, PPP5C, MYOM2, MITF, AXIN1, MET, DAXX, PIK3R2, AR, MME, HNRNPU, KSR1, STAT3, H3C12, RIPK2, MAP3K4, DSN1, FAS, ISCU, ERBB3, MAPK9, ACTN4, NFE2L1, INCENP, RACK1, FRS2, TUBA1A, PGM1, ABL1, PIK3CA, DCX, PARN, H2BC3, GPX1, FOXO4, SREBF1, RPS19, YWHAB, SNCAIP, BCL2, SKI, PIK3CG, RB1, NPM1, EPHA2, KRAS, MEF2C, DBF4, SYN1, PCYT1A, RPL13A, TRIM28, MAPK14, MAP1B, SRSF2, MAP2K4, MAF, APBB1, STK4, STMN1, MAPK1, FKBP8, SPTLC1, MDM2, MYBL2, PLAG1, PAK4, HSPB1, DLG4, MYH10, CDC25C, CSF3R, CRK, ATR, HSF1, PTPN6, CALM3, PIK3R1, TLR4, PDK1, STK3, BAX, AKT1, SMAD3, DVL3, KHSRP, NTSR1, TPH2, GNAQ, RBL2, TUBB3, ABI1, ERBB2, BORA, NCK1, PASK, RPS3, MAP9, HDAC3, PGAM1, HOXA1, RPS6KB1, ITGAV, RBM38, ITCH, RRN3, PHLPP1, WNK1, TGFBR2, RAD21, PDHA1, STIM1, DVL1, SIAH1, RHOA, ITGAX, PRKCE, VHL, NSF, MELK, BMPR1B, EPHB2, PDGFRA, TUBG1, CREB1, BMAL1, LGR4, GPHN, EIF2B5, NEK7, TEK, KARS1, CLOCK, H4C16, PRKAA2, WNT3A, SFPQ, SMAD7, PIK3CB, HNRNPC, GBF1, WASF1, FOXO3, NFATC3, NR2C2, SRC, NLK, CKAP2, WNT4, RECQL4, TNFRSF1A, PRKCA, DLC1, ARHGEF18, CFTR, CASP9, ANXA2, CNBP, LATS2, SGK1, TUBA4A, CTLA4, EIF4EBP1, NR1D1, MTOR, SPAG5, NFATC2, GLI2, TP73, MYLK, RAD9A, ATN1, RPS6KA1, MARCKS, MUC1, KRT8, GFPT1, RET, WNT5A, IRS1, CD47, OXSR1, TUBA3D, SMAD4, RAD51, TNIP2, PLK1, KIF3A, CDK11B, TLN1, RXRA, ABL2, IGF1R, PLAGL2, RIN1, SKP1, IKBKG, ITGB1, MCM4, NXF1, MAP3K20, TUBB, FZD3, PDPK1, HIF1A, ALK, PTCH2, KDR, WWTR1, ROR1, PRKCQ, TICAM2, ULK1, SMAD9, SNAI1, CCND3, PGR, TUBD1, ERCC6L, PAPOLA, FZD6, FZD2, AKT2, HMGA1, MYH9, LRP5, EIF2B4, MCL1, BMP4, DDX5, CDK8, NUDC, CDCA7, HDAC5, RELA, GRB7, H1-5, PLEC, CTNNB1, MNX1, HDAC1, FGFR1, CHMP4C, SNW1, CDC25A, MAPK8IP1, RPS6KA3, ZNF692, CRTC1, TNF, TIRAP, FZD8, BAIAP2, NSUN2, LCP2, TUBB2A, RAF1, PFKFB3, JUN, KAT5, AKT3, MOB1A, FGFR2, GLI3, PIK3C2A, SPEN, EIF2B3, KPNA2, PSMA7, PRKCG, TP53RK, H2AX, TIE1, MYD88, CCNC, NOS3, PER2, RNF8, PLSCR1, PELP1, MAPRE3, CD44, DCLRE1C, NCOR2, IKBKB, TSC2, HOXD9, HNRNPD, RAB4A, HNRNPK, SGK2, CALD1, MEF2A, ATRIP, NBN, KLC2, MCM3, TUBA3E, GRAP, GFAP, CCND1, PIK3CD, STK38, PIKFYVE, HOXB3, XPC
Column: 41598_2017_10491_MOESM3_ESM.xls-Sheet2-Unnamed_1
Caption: essential proteins we analyzed three cancer networks: breast, pancreatic and ovarian cancers, see Table **S2**  Table S2

Genes (556): DUSP3, MAP3K5, S1PR3, CLSPN, RPA2, RASSF6, KAT6A, GDF6, BARD1, MTCH2, ARHGEF7, RHEB, RAG2, RARG, VAV2, CDK14, MAPK13, PEBP1, HOXD11, FAS, TNF, PRKD1, MAP4K3, MAPKAPK2, SOCS1, DUSP6, THRAP3, POFUT1, KMT2D, PAK3, RLN2, RCOR1, TP53, MDC1, FUS, PDGFRB, TCL1B, PTPN1, RABGEF1, INSR, POU5F1, CAMKK2, FGFR2, SHC3, PDK1, CASP6, ABRAXAS1, IL6ST, DYRK1A, SAV1, MAP3K7, CUL3, MAP2K1, CDH1, KNL1, LPAR2, CDK2, ANGPT2, MYOD1, AXIN1, IGF2, SRC, NUDT3, NRAS, DAB2, IKBKE, PAK4, PRL, NRG2, WDR83, IFNGR1, TGM2, EDN1, TGFA, ERRFI1, TTK, WNT3A, MARK1, PAK2, CHEK1, UIMC1, MDM2, MTCP1, CSF1R, HBEGF, PIK3C3, DVL1, NBN, AMH, LCK, BRAF, MAPK6, NCOR2, RYK, PRKACG, ANGPT4, NCOA2, CDC5L, CSNK2A1, GSK3A, BLVRA, CBLC, CASP8, BUB1, EGF, STAT2, CSNK1D, TOPBP1, C1D, BMP7, NCOA1, NR2E3, STK3, BMP10, TRIM28, PBK, RARB, SOCS6, WNK1, FBXW7, APPL1, PTEN, SLK, CTDNEP1, PTK6, FBXW11, PTPRH, PRKAG1, IL23R, CNKSR1, FANCM, CCL1, BRCA1, MAPK3, HGF, ITSN1, VHL, PRDM16, USP7, AVP, GMPS, TRPM7, TAF1, CD28, VEGFC, TLE5, PRMT1, FER, LIMK2, RET, CDK1, MAST3, MRE11, CHUK, SKI, NGF, ROCK1, SH2B2, USP24, ATR, NIN, JAK1, SMG1, CILK1, NUMB, PTPN12, ACVR1, PHLPP2, BTC, PRSS21, IRF9, CDK11B, ANAPC2, SIM2, RAD1, FKBP8, LPAR3, SKIL, AMHR2, HOXA9, FGF3, TAOK3, NUAK2, JUN, HRAS, SF1, CEBPE, WNT7B, DYRK2, RPS6KA3, AURKA, CDK3, FGF10, DDX5, WNT7A, PGR, MINK1, FGF18, HCK, IL2RG, PTPN9, DDB2, THEM4, CDK11A, CGA, NEK1, MAPK15, XBP1, PPM1L, CASP3, RTN4, MYLK, STK17A, NKD1, PRKG1, FBXO11, GH1, EPGN, ANGPTL1, SOCS3, EIF3I, PRKDC, INS, PLRG1, RASSF1, PRKAA2, ERBB4, ERBB3, PRKCB, PRKCG, CHEK2, SMAD5, POU4F1, RAF1, PTK2, NMBR, CSF1, WNT5A, TLE1, SPP1, ABL2, TAOK2, PTPN2, TSHB, DUSP26, ADCYAP1, PSENEN, PSMA5, HOXD10, THPO, PLK2, BCL2, MAPK1, CDC25A, ITGB4, TRAF2, LEP, FGF5, LIPH, ILK, SLX4, IL22, IKBKB, NUAK1, SFRP1, WIF1, PRKACA, PALB2, NPPA, NR0B2, TRIB3, TNK2, DAXX, PHLPP1, CDK9, PTN, CDK7, THBS2, AKT3, VRK1, PIK3AP1, RPL10, SHPRH, PLK1, CNKSR2, DAPK1, GPHA2, TNKS2, TCL1A, NONO, PRKAB1, NR2F1, ESR1, BTK, PRKAA1, IL26, IRS1, CREB5, TEK, CTNNB1, RABEP1, CDKN2A, DAPK3, FLT4, PSMA7, CDKN2AIP, CDK5, CSNK1A1, PKN1, RPS6KB1, AP2M1, STUB1, KITLG, EYA1, RPS6KA1, MAML1, TAOK1, BRCA2, AURKB, MTOR, FRS2, MAST2, CBL, PRKCA, HSP90AA1, POU4F2, PPM1D, ERBB2, MAPK14, CDC73, ADIPOR1, VIP, PTPA, NACC1, PRKG2, PPP2R5B, PIK3CA, NOG, BCL2L11, CDC42BPA, FGR, MAPKAPK5, PTPN13, EIF2AK2, H2AX, AREG, MDM4, CAMK2A, DUSP1, PTPRC, PPP2R5C, PTPN14, DUSP5, NTRK1, HDAC6, STK4, CRTC2, PPP2CA, SHC1, FGFR1, NMB, LAMTOR3, TLX1, KPNB1, HSPA2, PCM1, IL31RA, GRK5, RAD9A, GATA3, INHA, SET, IFNL1, SKP1, MAP3K20, GPI, RSPO2, PRKCD, RSPO3, MAP3K8, PIK3R1, CDK12, EPS15, GRB2, JAZF1, DUSP9, BMP4, NR2F2, TP53BP2, FGF1, FOXO3, CAMK2G, VAV1, PDPK1, PIM1, PTPRJ, JAK2, DUSP7, GSK3B, FIP1L1, HOXD9, MET, PPP1CB, PLK3, SIRT1, ABL1, JDP2, PRKCI, PITX3, EPN1, IFNL2, PTGER3, CDK8, CASP7, COL1A1, TNFSF13, SMURF1, PIK3CG, TTF2, IFNL3, BBC3, ROR1, SMO, FOXC1, AKT2, BMPR1A, PPP5C, CBLB, IL10, PTPRB, TOPORS, WNT1, PPP2CB, IGF1R, FBXO5, PRKCE, ATXN2L, EREG, BMX, PTPRF, STK11, KAT2A, MOB1A, ULK2, FAM107A, IL3RA, NR1I3, NSD2, TRIM24, BAD, EEF2K, LRIG1, ALK, AAK1, RELA, NOXA1, SGK1, ANGPT1, NR1I2, VEGFA, PTPN11, CDK4, TBK1, MAPK11, RIN1, DDR2, JAK3, PRKCZ, BMPR2, GNG12, PAK1, RAD50, LMTK1, CREBBP, HIPK2, MAP2K4, RNF111, ADIPOQ, GRB10, LRRK2, SNW1, IL10RB, EGFR, BMPR1B, SMARCAD1, PTPN22, PTPN6, MAPK8, BCAR1, HRK, FYN, KIT, NTF4, HOXD13, TTL, PTK2B, MAPK9, AGTR1, NRG1, HSPG2, GPER1, SMURF2, NEK9, NME1, KSR1, ARFGAP1, BORA, ADAM17, PPP2R1A, MAP2K2, GRB7, IL21R, SS18L1, BID, FGF17, PTPRZ1, FGF4, EFNB1, FBLN5, ATM, GRN, UBE2I, INCENP, PIK3CB, DFFA, FGF2, RARA, CDK20, PSMA6, NOTCH1, HOXD12, TARBP2, TCEA1, SFPQ, CCNY, EP300, UBR2, MAST1, RAG1, NUMA1, ULK1, MIB1, KRAS, AKT1, PPP1CA, RXRA, TP53RK, VEGFD, MUTYH, MAPK10, SIRT7, YES1, WNT4, MELK, FGF6, DUSP16
Column: 41598_2017_10491_MOESM3_ESM.xls-Sheet3-Ovarian_cancer_protein-protein_interaction_networks
Caption: essential proteins we analyzed three cancer networks: breast, pancreatic and ovarian cancers, see Table **S2**  Table S2

Paper: PMC5583175 (part 1 of 3)
